Paper: PMC9596807
Gene lists read by software from the paper's tables and supplementary files (Rummagene). Names were converted to human gene symbols, whatever the organism studied; row order is not kept.

Column: fbioe-10-970235.nxml--Gene
Caption: to that of CPCL3. Primer sequences used to test each gene are listed in **Table 1**  List of forward and reverse primers, in 5’ to 3’ orientation, used for Real-Time Quantitative PCR. NCBI accession identification numbers of target sequences are included for each primer pairSOX9COL1A1COL2A1Beta-ActinMMP2MMP13ADAMTS-4ADAMTS-5Mitochondrial Cytochrome B
Genes (6): MMP13, SOX9, ADAMTS5, COL1A1, COL2A1, MMP2
